Source: Rummagene, which extracts columns of genes from supplementary tables. Genes are given as human symbols even where the study used another organism, and not in the table's order.

Genes (5): CCL2 CXCL12 DKK3 IL4 POSTN
Column: main.nxml--Target_Gene; mmc1.xlsx-文章相关的基因-miRNA的靶向关系-target_symbol; mmc1.xlsx-文章相关的基因-miRNA的靶向关系-target_ensembl
Caption: at least 2 predictions, and 1 experiment verified this targeting relationship for 20 miRNAs (**Table 1**)  The targeting relationship between exosomal miRNAs and genesDKK3CXCL12CCL2POSTNIL4

Paper: PMC7895679
